Gene lists read by software from the paper's tables and supplementary files (Rummagene). Names were converted to human gene symbols, whatever the organism studied; row order is not kept.

Genes (9): ATP6V1G3 BORCS8 HCN1 MANBA PIK3C3 PKN2 PTPRD SLC39A8 UNC5D
Column: 41588_2025_2189_MOESM3_ESM.xlsx-5_Significant_SNPs_previous_OC-Unnamed_4

Genes (200): ABL1 ACAN ACIN1 ACTL6A ADAM10 AGO4 ANKIB1 ANKRD12 AP2B1 ARHGAP21 ARHGAP32 ARHGEF12 ARID1B ARMC8 ARMCX4 ATAD2 ATAD5 ATP13A3 ATRNL1 BOD1L1 BRD7 BRWD1 CACNA1B CACNA1C CACNA1G CACTIN CAD CAMTA1 CBLB CBX2 CCNK CCT6A CDC5L CELSR1 CELSR2 CENPB CEP170B CHD3 CHD8 COL11A1 COPB2 CRIM1 CTNND1 CUL3 CUX1 DAB1 DAPK1 DPP10 DPP8 DSP DST ECPAS EIF4ENIF1 ELL2 EPHB1 ESPL1 FAM135A FAT4 FBN2 FBXO38 FLNA FMNL1 FNBP4 FNIP2 FRYL GIGYF2 GRIA1 GRID1 GRIK2 HDAC4 HDAC5 HECTD1 HECTD2 HECW2 HERC1 HERC2 HIPK1 HOOK3 HSP90B1 HSPH1 IGF2R IGSF1 INO80 ITPR1 ITSN1 JAKMIP1 JAKMIP2 KAT6B KCNH3 KDM2B KDM3A KDM4B KDM5A KDR KIF2A L3MBTL3 LRCH1 LRCH2 LRP2 LRRC8B MAML1 MAML3 MARF1 MAST3 MED15 MGAT5 MORC4 MYH10 NAV3 NBEA NELL2 NIPBL NOTCH2 NRXN3 NUCLEOLIN NUMBL NUP205 OSBPL6 PAXIP1 PCDH1 PDGFRA PDZD2 PHC1 PHF1 PHF20L1 PITPNM2 PLCG2 PLXNA1 PNISR POLD3 PPME1 PREX1 PRPF8 PRRC2A PSIP1 PTPRC PTPRD QRICH1 QSER1 RAB11FIP3 RABEP1 RALGAPA1 RAPGEF6 RARB RBL2 RBPJ RERE REV1 RIMS2 RNF111 ROBO2 RREB1 RYR2 SBF1 SCN3A SEMA4C SENP5 SF3B3 SFMBT2 SLC4A8 SNAP91 SON SOX6 SPAG9 SPTBN4 SRC SRRM2 STAG1 STAT5B SUPT16H SWT1 SYMPK SYNGAP1 TASOR TEK TFCP2L1 THSD7A TM9SF2 TMEM132B TNS3 TOPBP1 TOX3 TP73 TPR TRIM24 TTC17 UBAP2L UBN1 UBR2 USP42 WDFY3 WDR43 WDR7 WEE1 XPO5 YEATS2 ZMIZ2 ZNF423 ZNF512B ZNFX1
Column: 41588_2025_2189_MOESM3_ESM.xlsx-6_Significant_genes_previous_O-Unnamed_1

Genes (198): ABT1 ALOXE3 AMT ARIH2 ATP5MC1 AURKB BAP1 BORCS6 BSN BTBD18 BTN1A1 BTN2A2 BTN3A1 BTN3A2 C3orf62 C6orf15 CADM2 CAMKV CCDC71 CCHCR1 CDHR4 CELSR3 CIMIP7 CLP1 CSRNP3 CTNND1 DAG1 DALRD3 DNAH1 DNAJB7 FLOT1 GABBR1 GAPVD1 GIP GPX1 GPX5 GPX6 H1-2 H1-5 H1-6 H2AC1 H2AC11 H2AC12 H2AC13 H2AC14 H2AC15 H2AC16 H2AC17 H2AC4 H2AC6 H2BC1 H2BC10 H2BC11 H2BC12 H2BC13 H2BC14 H2BC15 H2BC17 H2BC3 H2BC4 H3C1 H3C10 H3C11 H3C12 H3C2 H3C3 H3C6 H3C8 H4C11 H4C12 H4C13 H4C3 H4C4 H4C8 H4C9 HCN1 HES7 HFE HLA-B HSPA5 IER3 IHO1 IMPDH2 IP6K2 ITIH4 KLHDC8B LAMB2 LRFN5 LSAMP MAGI3 MAP1LC3B MAPKAP1 MAS1L MED19 MICA MON1A MST1R MUCL3 MUSTN1 NCKIPSD NDST3 NDUFAF3 NICN1 NISCH NKAPL OR11A1 OR12D2 OR12D3 OR14J1 OR2B2 OR2B3 OR2B6 OR2H1 OR2H2 OR2I1 OR2J1 OR2J2 OR2J3 OR2W1 OR5V1 P4HTM PBX3 PCDHB14 PCDHB15 PCDHGA1 PCDHGA2 PCDHGA3 PER1 PGBD1 PHTF1 POU5F1 PPP1R11 PRKAR2A PRSS16 PSORS1C1 PSORS1C2 QARS1 QRICH1 RABEPK RBX1 RFT1 RHOA RPP21 RSBN1 SCAI SCAND3 SELENOH SERPING1 SFMBT1 SFTA2 SLC17A2 SLC25A17 SLC25A2 SLC25A20 SLC26A6 SNF8 ST13 STIMATE STIMATE-MUSTN1 TAF7 TCF19 TCTA TEX47 TMEM107 TMX2 TRAIP TRIM27 TRIM39 TRIM39-RPP21 TSNARE1 TUBB UBA7 UBD UBE2Z USP19 USP4 VAMP2 VARS2 WDR6 XPNPEP3 YPEL4 YWHAB ZBTB12 ZDHHC5 ZKSCAN3 ZKSCAN4 ZKSCAN8 ZNF165 ZNF184 ZNF322 ZNF391 ZNF804B ZSCAN12 ZSCAN16 ZSCAN23 ZSCAN26 ZSCAN31 ZSCAN9
Column: 41588_2025_2189_MOESM3_ESM.xlsx-9_mBATcombo-Unnamed_1

Genes (46): ARIH2 ATF6B ATP5MC1 AURKB BAG6 BTN3A2 BTN3A3 C3orf62 C4A C4B CCDC71 CCHCR1 CELSR3 CLOCK CLP1 CTC1 CYP21A2 DALRD3 FLOT1 HLA-C IER3 ITIH3 KLHDC8B LAMB2 NCKIPSD P4HTM PABPC1L PBX2 PGBD1 RABEPK SERPING1 SLC25A17 SRD5A3 TMEM107 TMX2 TRIM10 TUBB UBE2Z USP4 VARS2 WDR6 XPNPEP3 YWHAB ZDHHC5 ZKSCAN4 ZSCAN16
Column: 41588_2025_2189_MOESM3_ESM.xlsx-11_SMR-Unnamed_1

Genes (289): ABHD16A ADA ADGRB1 AGBL3 AIF1 ALOX12B ALOX15B ALOXE3 AMT APOM ARC ARHGEF15 ARIH2 ARRDC3 ATP1B1 ATP1B2 ATP6V1G2 AURKB BAG6 BANK1 BLM BLZF1 BORCS6 BSN BTBD18 C2orf69 C3orf62 C6orf15 C6orf47 CACNA1D CCDC170 CCDC181 CCDC71 CCHCR1 CCN5 CDSN CELSR3 CEP135 CHD3 CIMIP7 CLIC1 CLOCK CLP1 CNOT4 CNTROB COL7A1 CRACD CRTC3 CSF3R CSNK2B CSRNP3 CTC1 CTNND1 CYB5D1 CYREN DAG1 DALRD3 DCP1A DCPH1 DDAH2 DDR1 DDX39B DNAH2 DPT EFNB3 EIF4E3 ESR1 EVA1B EXOC1 EXOC1L FAM180A FANCL FES FOXP1 FTCDNL1 FURIN GALNT3 GLT8D1 GNL3 GPANK1 GPR27 GPX1 GRIK3 GTF2H4 GUCY2D HCN1 HDDC3 HES7 HLA-B HLA-C HNF4A HSPA1A HSPA1B HSPA1L IHO1 IMPDH2 IP6K2 IQGAP1 ISL1 ITIH1 ITIH3 ITIH4 JRK KCNAB3 KCNK15 KCNS1 KCTD18 KDM6B KDR KIZ KLHDC8B KRABD2 LAMB2 LRFN5 LSAMP LSM10 LSM2 LST1 LTA LTB LY6G5B LY6G5C LY6G6C LY6G6D LY6G6F LY6K MAIP1 MAN2A2 MANBA MATN4 MCCD1 MED19 MEF2C MICA MICB MNMIP1 MPIG6B MRPS15 MRPS30 MSH5 MTPN MUC21 MUC22 MUCL3 MUSTN1 MYH10 NAA38 NCKIPSD NCR3 NDEL1 NDUFAF3 NEK4 NFKB1 NFKBIL1 NICN1 NISCH NKX2-4 NME7 NMU NT5DC2 NUP205 ODF4 OR10Q1 OR10W1 OR1S1 OR1S2 OR5B17 OR6Q1 OR9I1 OR9Q1 OR9Q2 OSCP1 P4HTM PABPC1L PARP8 PBRM1 PDCL2 PER1 PFAS PI3 PKIG POU5F1 PRC1 PRG2 PRKAR2A PRKCD PROK2 PRRC2A PSCA PSORS1C1 PSORS1C2 PTPRD QARS1 QRICH1 RALGAPA2 RANGRF RBPJL RCCD1 RFT1 RHOA RIMS4 RMND1 RNF222 RNF227 RPL26 RTN4RL2 SAPCD1 SCN1A SCN2A SCN3A SDC4 SELENOH SEMG1 SEMG2 SERINC3 SERPING1 SFMBT1 SFTA2 SGO2 SLC13A4 SLC25A20 SLC25A35 SLC26A6 SLC39A8 SLC43A1 SLC43A3 SLPI SMTNL1 SPATS2L SPCS1 SRD5A3 STAB1 STEAP4 STIMATE STK4 STK40 STMP1 STPG2 STRA8 SV2B SYNE1 SYS1 TCF19 TCTA TEX47 THEM6 THRAP3 TIMM10 TKT TMEM107 TMEM140 TMEM161B TMEM165 TMEM88 TMEM89 TMX2 TNF TOMM34 TP53 TP53TG5 TRAPPC1 TSNARE1 TTC21B TTPAL TYW5 UBE2L6 UNC45A UNC5D UQCC5 UQCRC1 USP19 USP4 VAMP2 VARS1 VARS2 VPS33B VWA7 WDR6 WDR91 WFDC12 WFDC5 WRAP53 XCL1 XCL2 XRN2 YPEL4 YWHAB ZDHHC5 ZNF804B
Column: 41588_2025_2189_MOESM3_ESM.xlsx-12_PsyOPS-Unnamed_2

Genes (242): ABT1 ACSF2 ADA ADGRB1 ALOXE3 AMT ARIH2 ARRDC3 ATF6B ATP1B1 ATP5MC1 AURKB BAG6 BAP1 BORCS6 BSN BTBD18 BTN1A1 BTN2A2 BTN3A1 BTN3A2 BTN3A3 C3orf62 C4A C4B C6orf15 CADM2 CAMKV CCDC71 CCHCR1 CDHR4 CELSR3 CEP135 CHADL CHD3 CIMIP7 CLOCK CLP1 CSRNP3 CTC1 CTNND1 CYP21A2 DAG1 DALRD3 DNAH1 DNAJB7 FANCL FLOT1 FOXP1 FURIN GABBR1 GAPVD1 GIP GPX1 GPX5 GPX6 GRIK3 H1-1 H1-2 H1-5 H1-6 H2AC1 H2AC11 H2AC12 H2AC13 H2AC14 H2AC15 H2AC16 H2AC17 H2AC4 H2AC6 H2BC1 H2BC10 H2BC11 H2BC12 H2BC13 H2BC14 H2BC15 H2BC17 H2BC3 H2BC4 H3C1 H3C10 H3C11 H3C12 H3C2 H3C3 H3C6 H3C8 H4C11 H4C12 H4C13 H4C3 H4C4 H4C8 H4C9 HCN1 HES7 HFE HLA-B HLA-C HSPA5 IER3 IHO1 IMPDH2 IP6K2 ITIH3 ITIH4 KLHDC8B LAMB2 LRFN5 LSAMP MAGI3 MAIP1 MANBA MAP1LC3B MAPKAP1 MAS1L MED19 MEF2C METTL14 MICA MON1A MST1R MUCL3 MUSTN1 NCKIPSD NDST3 NDUFAF3 NICN1 NISCH NKAPL NKX2-4 OR11A1 OR12D2 OR12D3 OR14J1 OR2B2 OR2B3 OR2B6 OR2H1 OR2H2 OR2I1 OR2J1 OR2J2 OR2J3 OR2W1 OR5V1 P4HTM PABPC1L PARP8 PBRM1 PBX2 PBX3 PCDHB14 PCDHB15 PCDHGA1 PCDHGA2 PCDHGA3 PER1 PGBD1 PHTF1 POU5F1 PPP1R11 PPP6C PRKAR2A PRSS16 PSORS1C1 PSORS1C2 PTPRD QARS1 QRICH1 RABEPK RBX1 RFT1 RHOA RPP21 RSBN1 SCAI SCAND3 SCN2A SELENOH SERPING1 SFMBT1 SFTA2 SLC13A4 SLC17A2 SLC25A17 SLC25A2 SLC25A20 SLC26A6 SNF8 SRD5A3 ST13 STIMATE STIMATE-MUSTN1 STPG2 SV2B SYNE1 TAF7 TCF19 TCTA TEX47 TMEM107 TMEM165 TMX2 TRAIP TRIM10 TRIM27 TRIM39 TRIM39-RPP21 TSNARE1 TUBB UBA7 UBD UBE2Z UNC5D USP19 USP4 VAMP2 VARS2 WDR6 XPNPEP3 YPEL4 YWHAB ZBTB12 ZCCHC4 ZDHHC5 ZKSCAN3 ZKSCAN4 ZKSCAN8 ZNF165 ZNF184 ZNF322 ZNF391 ZNF804B ZSCAN12 ZSCAN16 ZSCAN23 ZSCAN26 ZSCAN31 ZSCAN9
Column: 41588_2025_2189_MOESM3_ESM.xlsx-14_Gene-based_results_summary-Unnamed_3

Genes (5): FOXP1 FURIN LRFN5 TSNARE1 UNC5D
Column: 41588_2025_2189_MOESM3_ESM.xlsx-17c_Phewas_SNP_lookup_NHGRI-EB-Unnamed_10

Paper: PMC12165847
